Paper: PMC4289115 (part 6 of 16)
Source: Rummagene, which extracts columns of genes from supplementary tables. Genes are given as human symbols even where the study used another organism, and not in the table's order.

Column: NIHMS636733-supplement-1.xlsx-Supplementary_Table_7-Unnamed_151
Caption: We searched publically available databases, published reports, and our unpublished sequencing data (**Supplementary Table 1**)
Genes (69): BSG CASP10 CDK11A CDK16 CDK6 CELSR1 CHML CLSTN1 CSGALNACT1 CSNK1A1 DDX39A DDX3X DNM1 DOCK9 ELL2 ETHE1 FAM3A FDFT1 FGF13 FXN GNL3L GRM7 GUK1 HS3ST1 HSPA4L IDH2 IRF2BP2 KIFBP KIT KRAS KRT13 LIF LUM MAD2L1 MBP MCF2 MCM2 MEIS2 MKNK2 MOCOS MREG MTOR NAB2 NCS1 NLRP2 P4HA1 PRKCA PTP4A1 PTPN21 R3HCC1L RABGGTB RAD52 RAI2 RASA1 RASIP1 RASL11B RMND1 RRP15 SEMA3B SERPINA3 SF3A2 SFRP5 SIRT3 SLC44A1 SMG8 STK33 SYT17 TMF1 VDAC1

Column: NIHMS636733-supplement-1.xlsx-Supplementary_Table_7-Unnamed_152
Caption: We searched publically available databases, published reports, and our unpublished sequencing data (**Supplementary Table 1**)
Genes (69): BTBD1 CASP2 CDK16 CDK4 CEACAM6 CHMP1A CMPK1 CSH2 CSRNP2 DDX39B DDX41 DONSON DRD2 EMP1 ETV1 FAM216A FARS2 FEN1 FHOD1 GAL3ST1 GNRH2 GSDMB GYS1 HSPA1A HSPD1 IDH3A ISG20 KIDINS220 KRT16 KTN1 LILRA6 LYN MAD2L2 MAPK13 MCM3 MCM5 MED13L MET MMS19 MRPL42 MYBL1 NAV1 NEIL2 NF1 NME4 PABPC1 PRPSAP2 PTPRE PTPRN RAD54B RASGRP2 RBM3 RCAN1 RETSAT RFTN1 RNF43 RRP9 SGCG SH2B2 SH3BGR SIGLEC6 SIX5 SLC6A6 SNRPA1 SPRY1 SYT14 SYT8 TNK2 YWHAE

Column: NIHMS636733-supplement-1.xlsx-Supplementary_Table_7-Unnamed_153
Caption: We searched publically available databases, published reports, and our unpublished sequencing data (**Supplementary Table 1**)
Genes (69): BTBD2 CASP3 CDK2 CDK6 CEBPA CEP120 CHORDC1 CMTM6 CSTA CTCF DDX46 DDX5 DPYSL3 DUS1L ENAH ETV5 FARSA FEZ1 FILIP1 GALR3 GPR12 GUCA1C HADHB HSPA4 IFIT1 JAK3 KIFAP3 KRT17 KRT20 LAG3 LASP1 LPAR2 M6PR MAGEA6 MCM2 MCM4 ME1 MFAP1 MFSD6 MOCS3 MRPS26 NBPF1 NCK2 NFKBIA NIP7 NOSIP PAK2 PTPN22 PTPRN2 PTS RAD54L RBL2 RDX RGS17 RNF144A S100A6 SAR1B SH2D2A SH3BGRL SHMT1 SIRPA SLC18A1 SNRPD2 SRGAP2 SYT16 TACSTD2 TEX30 TNNT1 YWHAZ

Column: NIHMS636733-supplement-1.xlsx-Supplementary_Table_7-Unnamed_154
Caption: We searched publically available databases, published reports, and our unpublished sequencing data (**Supplementary Table 1**)
Genes (69): ATP5MJ BTK CASP5 CDK20 CDKL3 CEP19 CHST4 CMTM8 CTNND1 DDX51 DSN1 DYRK4 ENC1 FAHD2A FDX1 FH GATM GPR21 HBA1 HDHD5 HSPA4L IFIT2 IGF1 JUNB KLHDC2 KRT31 KRT38 LAPTM5 LCK LRCH4 MACROH2A2 MAP1B MAPRE1 MCM3 MCM5 MED27 MIA2 MLX MRPS12 MSX1 NEIL2 NETO2 NOD2 NOTCH2 PAPOLA PTPRC PWP1 RAB5A RAD9A RBM5 RGS2 RHOC RIGI RIOX2 RPRD1A RRAS2 S100P SHB SHQ1 SLC17A1 SLC18A1 SLC22A12 SNX7 SOCS6 ST18 SYT4 TESC TNRC6B ZBTB18

Column: NIHMS636733-supplement-1.xlsx-Supplementary_Table_7-Unnamed_155
Caption: We searched publically available databases, published reports, and our unpublished sequencing data (**Supplementary Table 1**)
Genes (67): BLOC1S4 BUB3 CASP7 CDK2AP2 CDKN1B CENPM CEP97 CFAP20 CHST7 CTBS CTR9 DDX52 DEF6 DTL ECHDC2 EPAS1 FDXR FKBP5 GCAT GPR3 HBD HSPA9 IFIT3 IL13RA1 KCNK3 KRCC1 KRT38 KRT4 LCP1 LDB3 LSM14B MCM4 MCM7 ME1 MFAP5 MIS18BP1 MMP3 MSH6 MUC6 NF2 NIBAN1 NOL6 NPC2 NPNT NR4A2 PARK7 PXMP4 RAD51C RAD9B RAF1 RBMS1 RPS6KA3 RPS6KA5 RSAD2 RSBN1 SAMD4A SDF2L1 SHROOM2 SIAH2 SLC22A12 SLC25A13 SLC37A4 SRI ST8SIA4 SYT5 TFRC TRAF5

Column: NIHMS636733-supplement-1.xlsx-Supplementary_Table_7-Unnamed_156
Caption: We searched publically available databases, published reports, and our unpublished sequencing data (**Supplementary Table 1**)
Genes (69): C11orf58 CASP8 CDK5 CDKN2B CENPV CHAC1 CIAPIN1 CNOT10 CTH CTSD DEGS1 DEK DTX3L ECHDC3 EPB41L2 FAM184A FECH FLRT2 GCDH GPR31 HAGHL HCCS IFNGR1 IFT25 IL32 KCTD6 KRIT1 KRT4 LECT2 LGALS14 LHFPL6 LPL LTB4R LYRM9 MCM5 MDC1 MFAP1 MGST1 MORC3 MPDZ MTA1 MX1 NFIL3 NOLC1 NPY1R NR5A2 NUDT1 PARP1 RAC2 RAF1 RARRES2 RBBP4 RCBTB2 RRAD RRAS S100A8 SCAMP4 SEC24D SIDT1 SIN3B SLC30A3 SLC37A4 SLC39A13 SPHK1 SRM STMN3 TAF1 TJP3 TSPAN3

Column: NIHMS636733-supplement-1.xlsx-Supplementary_Table_7-Unnamed_157
Caption: We searched publically available databases, published reports, and our unpublished sequencing data (**Supplementary Table 1**)
Genes (72): CAST CDK5RAP3 CEACAM5 CENPW CHD2 CISD3 CNTN4 CTSS CWC15 DGCR6 DGUOK DUSP5 ECI2 EPB41L4A ERG28 FAM3C FH FLVCR2 FMR1 GCK GPR75 HAX1 HLA-DRA HSPH1 IGF2BP3 IL6R KDM4B KMT5B KTN1 KXD1 LFNG LGALS7 LIFR LILRA6 LY96 MAP2K2 MCM6 MCM7 MED8 MGP MICALL1 MPHOSPH6 MPHOSPH9 MTF2 MYLK NFKB1 NOP14 NPY5R NUP160 NUP42 PARVB PRELID3B RAP1B RAP2A RBBP8 RBP1 RERE RRM2 S100A9 S100P SAMHD1 SCCPDH SLC16A1 SLC1A4 SLC1A5 SLC39A4 SLC7A5 SPINK4 STMN1 TAOK1 TMCC3 TUBB4A

Column: NIHMS636733-supplement-1.xlsx-Supplementary_Table_7-Unnamed_158
Caption: We searched publically available databases, published reports, and our unpublished sequencing data (**Supplementary Table 1**)
Genes (71): ADPRM ATOSA C1D CBFA2T2 CDKN1A CEBPA CETN2 CHD6 CKS2 COL16A1 CTTN CXCL14 DHFR DIABLO DUT EDA EPB41L4B FAM86B1 FIBP FNBP1 FNTB GDF15 HBEGF HMGB3 IDH3A IGFBP5 IMPA1 LANCL1 LGALS7 LGALS9 LIMCH1 LMO1 LYL1 MAPK11 MCM8 MELK MICOS10 MID1IP1 MPHOSPH6 MRFAP1L1 MRPS33 MTHFD1L MYLK2 NFKBIE NRCAM NT5DC3 NXN ODF2 PCMT1 PLAAT4 RDM1 RDX RFTN1 RGS14 S100P SAP30 SATB2 SCAMP1 SDCBP SLC19A2 SLC22A5 SLC25A32 SLC7A5 SLCO3A1 SMAD6 SPRR2A SUB1 SYF2 TAOK3 TMEM40 TUSC2

Column: NIHMS636733-supplement-1.xlsx-Supplementary_Table_7-Unnamed_159
Caption: We searched publically available databases, published reports, and our unpublished sequencing data (**Supplementary Table 1**)
Genes (68): C1QBP CBFA2T3 CDKN1C CEBPZ CENPU CFDP1 CHFR CLEC11A COL9A2 CUL4B CYB5R2 DHX15 DYNC1H1 EEF2 EPN3 FARS2 FNTA FOS FPGS GFM1 GYPA HBS1L HSD17B10 IER5 IGL INSR KLHDC10 LAPTM4A LGALS9 LMO2 MAGEA11 MAPK8IP3 MDC1 MIS18A MSH2 MSN MTMR3 MYO18B NFYA NIFK NRIP1 NUDC OSR2 PAFAH1B2 PCNA RECQL REG3A REL RGS13 RGS19 SAT1 SCAND1 SDHC SEC24D SLC1A1 SLC25A19 SLC31A1 SLCO3A1 SMAD7 SMARCD3 ST6GALNAC6 SYNE2 SYNE3 TACC3 TBK1 TLCD4 TXNIP URI1

Column: NIHMS636733-supplement-1.xlsx-Supplementary_Table_7-Unnamed_160
Caption: We searched publically available databases, published reports, and our unpublished sequencing data (**Supplementary Table 1**)
Genes (68): CBFB CEBPA CEPT1 CFL2 CHI3L1 CLPTM1 COX15 CYBB CYTH2 DHX9 EDNRA EFNA1 EPS8L1 FBL FOXO3 FOXP1 GCFC2 GLS H2BC13 HIPK2 HSDL2 IFI27 IGSF10 IQGAP2 KLHL24 LARP7 LMO3 LPP MAGEA6 MAPRE3 MED8 MKI67 MLLT11 MRPL11 MTHFD2 MUS81 N4BP1 N4BP2L1 NGFR NSUN5 NUDCD1 OXSR1 PDCD6 PDE4B R3HDM4 RECQL4 RFC1 RFK RGS2 RHEB SCARA3 SCG5 SEC23A SGCE SGCG SLC24A3 SLC29A1 SLC39A14 SLIT3 SMAP1 STK26 SUSD4 TAF2 TERF2IP TFPI TIMM10B TMPRSS4 UBE2N

Column: NIHMS636733-supplement-1.xlsx-Supplementary_Table_7-Unnamed_161
Caption: We searched publically available databases, published reports, and our unpublished sequencing data (**Supplementary Table 1**)
Genes (67): AFG2A C1D CBX3 CELA2A CENPU CFDP1 CHCHD7 CHKB CLPTM1L CPEB2 CPQ CYLD CYTH3 DIMT1 DMAP1 EFNA4 EFS ERBB2 FDFT1 FPGT FUCA1 FXN GLS2 H2AC25 HK2 HSPA4L IFT74 IL15 ISG15 KRCC1 LEPROT LYL1 MAPK10 MARK2 MELK MMP2 MRPL12 MTA1 MVK MYCBP2 N4BP2L2 NASP NME3 NXT1 PARP12 PEG10 RECQL5 RFXAP RGN RIPK1 RNF126 SCCPDH SEC24D SEPHS2 SGPP1 SLC16A6 SLC2A1 SLC39A4 SLC39A8 SMARCD3 SP1 SYT17 TBL1XR1 TGFA TM7SF3 TNFRSF12A UCHL1

Column: NIHMS636733-supplement-1.xlsx-Supplementary_Table_7-Unnamed_162
Caption: We searched publically available databases, published reports, and our unpublished sequencing data (**Supplementary Table 1**)
Genes (65): C1QBP CETN2 CH25H CHML CHMP1B CLTB CPEB3 CXCL8 CYP2R1 DCAF16 DKC1 DMTF1 EGR1 ELOC ERBB4 FHL2 FUT9 FZD6 G6PD GLUD1 HLA-DOA HLA-DOB HSPA5 IGF2BP3 ITIH1 KYAT3 LAMB1 LGALS8 MAF MB MBD3 METTL2A MRPL13 MRPL19 MT1F MTAP NAA20 NAV3 NBL1 NCOA6 NRBF2 OLFML3 PCBD1 PGK1 PHF14 REV1 RGS3 RNASE1 RNF19B ROCK1 SCG2 SELENOP SERPINB1 SH3GLB2 SLC26A2 SLC2A8 SLC3A2 SLC6A14 SP2 STAB1 SYT8 TMEM80 TNIK TOM1L1 USP12

Column: NIHMS636733-supplement-1.xlsx-Supplementary_Table_7-Unnamed_163
Caption: We searched publically available databases, published reports, and our unpublished sequencing data (**Supplementary Table 1**)
Genes (67): CFL1 CHD1L CHMP1A CLEC7A COIL CPLX1 CYTH2 DCAF7 DLAT DNAI1 EGR3 EHD2 EYA2 FSTL3 FZD4 G3BP1 GATD3 GATM GLUD2 HLA-DQA1 HOXB5 HSPA9 IL13RA2 ILF3 ITIH3 LAMP2 LIMCH1 MAFB MCTP2 MIS18A MRPL15 MRPL22 MT1G MTPAP NCAM1 NCK1 NDUFS7 NPC2 NT5C NT5C2 OARD1 OSGIN1 PCTP PGRMC1 PHLDA1 REV3L RMND5A ROM1 RPS4Y1 RPS6KA1 SDCBP SERINC3 SERPINE1 SIX2 SLC35A5 SLC43A1 SLC47A1 SLC7A2 SPINK5 STAT5A STEAP1 TACSTD2 TDG TNRC6B TOR3A TPD52L3 USP33

Column: NIHMS636733-supplement-1.xlsx-Supplementary_Table_7-Unnamed_164
Caption: We searched publically available databases, published reports, and our unpublished sequencing data (**Supplementary Table 1**)
Genes (68): CCHCR1 CHERP CHORDC1 CLIC4 COL4A2 DAPP1 DCTN6 DLD DNAJA2 EHF EHMT2 EZR FXR1 FZD5 G3BP2 GCDH GLYAT HLA-DQB1 HSPB8 IL4R IMPACT INTS11 ITIH4 LCN2 LMBRD1 LY6D MALT1 MCTS1 MGLL MKRN2 MRPL16 MRPL42 MT1X MTR NCF2 NCOA3 NFIX NSMAF NUDT4 OLFM1 OVOL2 PDE4B PHOX2A PIGC PLAAT2 RFC1 RND2 RPL13 RPS6KA5 RTCB RUNX3 SAPCD1 SERPINB1 SLC12A2 SLC22A4 SLC4A1AP SLC6A14 SLC7A5 SMAD7 SPRR1B SULT1E1 TACR3 TESC TGIF1 TPD52L3 TPM2 TRIB1 VNN2

Column: NIHMS636733-supplement-1.xlsx-Supplementary_Table_7-Unnamed_165
Caption: We searched publically available databases, published reports, and our unpublished sequencing data (**Supplementary Table 1**)
Genes (69): ABHD17C C6orf62 CAB39 CCKBR CHD5 CHRNB1 CHST4 CLIP1 COPS7B CRBN CXCL8 DBN1 DDX11 DPAGT1 EID1 EIF4EBP1 FYCO1 GAB1 GAPDH GCK GOT1 HMCN2 HSF2BP HSPBP1 ING3 ITPR2 LGALS8 LRRC31 LSM14A MAML2 MAML3 MDN1 MIA MLF1 MRPL37 MRPL47 MT2A MYO6 NDRG4 NDUFV2 NHERF1 NKX3-1 NUP62CL OAZ1 PA2G4 PABPC1L PDLIM1 PIK3C2B PKM PRELID3B RFC2 RNF19B RPL17 S1PR4 SBF1 SLC26A2 SLC2A10 SLC6A6 SMC1A SNAP23 SRF SYPL2 TBCE TGIF1 TIPIN TPP1 TPRN TRIO WEE1

Column: NIHMS636733-supplement-1.xlsx-Supplementary_Table_7-Unnamed_166
Caption: We searched publically available databases, published reports, and our unpublished sequencing data (**Supplementary Table 1**)
Genes (71): CACYBP CCL11 CENPU CHMP1A CIAO1 CIAPIN1 CLN6 COQ3 CREBZF DCAF15 DEPDC1B DLGAP5 DPF1 EIF2B5 EIF5B FAM114A1 FYN GABBR2 GAS2L1 GFM1 GOT2 HOXB13 HSPA12A HSPD1 ING2 INO80D IVD LMAN1 LUC7L3 LY6D MAP2K4 MAP2K6 MEF2D MKRN3 MRPL39 MRPL48 MTHFD1 NAA15 NFE2L2 NFE2L3 NME3 OCRL PADI3 PAK1 PARD6B PGM1 PKP4 PLD3 RFC3 RNF2 RPL32 SDHB SEC14L1 SERPINI1 SLC2A10 SLC2A6 SLC6A9 SMAD7 SMOX SOX3 SRSF3 SSTR3 TCF21 TIPIN TJP3 TMEM185B TMEM243 TRA2A TRAF4 TRPV5 XRCC5

Column: NIHMS636733-supplement-1.xlsx-Supplementary_Table_7-Unnamed_167
Caption: We searched publically available databases, published reports, and our unpublished sequencing data (**Supplementary Table 1**)
Genes (67): AFDN CAD CCL23 CHMP4A CIB1 CISD3 CLPB COA1 CORO7 DCAF5 DET1 DLST DPM1 EIF5A EMP1 FZD6 GALNT10 GLS2 GPD2 HOXB9 HSPE1 INPP4B IPO7 KCNJ8 LMBRD2 LYPD3 MACF1 MAP3K1 MESP1 MMP1 MRPL4 MTX1 MYBL1 NAA35 NDC1 NFIL3 NIBAN1 NIPSNAP2 NKD2 NOL7 OPN3 PAK4 PAM PARP4 PHYH PLK2 RFC4 RNF40 RPL7A SELPLG SERINC5 SGCE SLC4A7 SLC6A6 SLC7A11 SMPDL3A SMTNL2 SOX4 SRSF5 STX3 TCF3 TM4SF1 TMCC3 TRAT1 TRPV6 UBE2C ZC3H3

Column: NIHMS636733-supplement-1.xlsx-Supplementary_Table_7-Unnamed_168
Caption: We searched publically available databases, published reports, and our unpublished sequencing data (**Supplementary Table 1**)
Genes (70): CALM1 CCL3 CIRSR CISD1 CKS2 CNOT7 COX11 CRMP1 DDB2 DEXI DNA2 DPM2 EIF5B EMP2 FAM13A GABARAPL1 GALNT3 GBE1 GLUD1 GPT HOXC8 HTR4 IQGAP1 ISYNA1 KLKB1 MAGIX MAP4K3 MAST3 MECOM MICALL1 MMP10 MNS1 MRPL58 MRPS17 MYCBP MYO19 NCOA3 NFYB NMNAT2 NOLC1 OSBPL2 PAM16 PAPSS1 PCDHGA4 PKIG PLPPR1 PNO1 POU4F1 RFC5 RORA RPS10 SET SGCB SGPP1 SLC7A11 SLC7A5 SMARCA1 SNAPC4 SNX10 SOX9 SSR1 SYNE1 TMEM186 TMEM97 TMX1 TNS2 TRIM23 TSKS UGT8 ZFR

Column: NIHMS636733-supplement-1.xlsx-Supplementary_Table_7-Unnamed_169
Caption: We searched publically available databases, published reports, and our unpublished sequencing data (**Supplementary Table 1**)
Genes (70): CA7 CALU CCNA2 CISD3 CISH CLEC11A COX16 CPEB2 DDIT4 DHFR DNAJC2 DPYSL3 ELP4 ENC1 FAM149A GALC GALNT7 GCAT GLUD2 GPX4 HPGD HTR6 ID2 IRAK3 ITGA10 KMO LPXN MAML3 MAP4K5 MEGF8 MEN1 MIIP MMP15 MOBP MRPS18B MYEOV NCAPD2 NDUFA13 NNMT NOP16 NSUN5 OSTM1 PARP12 PDCD4 PEA15 PLXND1 PPP1R15A PPP1R2 RIF1 RPS24 RPS6KB1 SH2B2 SKAP2 SLC19A1 SLC9A6 SLCO4A1 SMARCD3 SNX24 SOX3 SPIN1 STAT1 SYP TIMP3 TMEM40 TNFRSF19 TOPBP1 TRIOBP TXK UNC5B ZFY

Column: NIHMS636733-supplement-1.xlsx-Supplementary_Table_7-Unnamed_170
Caption: We searched publically available databases, published reports, and our unpublished sequencing data (**Supplementary Table 1**)
Genes (71): CACNA1E CAMLG CCNE1 CKB CKS2 CLN6 CPEB4 CTBP1 DDX59 DHX8 DNAJC24 DRG1 EMC8 EML3 ENO2 FHIP2A GAPDHS GATA2 GCSH GLYAT GRID2 HS1BP3 HYAL4 IDH2 KAT2B KNG1 LRCH1 MAP2K6 MAPK9 MET MINK1 MMP20 MORC4 MRPS2 MYH9 NDC80 NEK1 NNT NR2F6 NUP58 P2RX5 PCYT2 PDLIM1 PFN1 PNMA1 PPP4C RPA1 RPS7 RRP12 SHMT1 SLC23A2 SLC2A6 SLC66A1 SMTN SORL1 SOX3 SP100 SPRED2 STC2 SUCLG1 TAF4 TLCD4 TMT1A TNFRSF19 TNNC2 TPD52 TRMT1L ULK3 VAMP5 WASHC4 ZMYND8

Column: NIHMS636733-supplement-1.xlsx-Supplementary_Table_7-Unnamed_171
Caption: We searched publically available databases, published reports, and our unpublished sequencing data (**Supplementary Table 1**)
Genes (68): CAD CANX CCNF CEP295 CLCF1 CLCN2 CLPB COX5A CR1 CTBP2 DENND1B DESI2 DIS3 DNAJC9 ENOSF1 ENPEP FAM171B GAS1 GATA6 GMFB GNAS GSR HS3ST5 ICOSLG IDH3A KBTBD11 LCAT MAGEA11 MAPRE3 MLF1 MMP27 MMP9 MORN2 MRPS28 N4BP2 NDUFS6 NEK7 NR1H3 NR3C1 OPA1 PAQR3 PDLIM3 PDZK1 PGK1 PON2 PROX1 RIPPLY3 RPA2 RPS9 RUNX3 SLC25A3 SLC25A6 SLC31A2 SMYD3 SOX8 SP110 SPAG1 SQOR SYTL2 TAF11 TAGLN TMPRSS4 TNNC2 TP53I13 TPD52L2 TXNIP VAT1 VRK3

Column: NIHMS636733-supplement-1.xlsx-Supplementary_Table_7-Unnamed_172
Caption: We searched publically available databases, published reports, and our unpublished sequencing data (**Supplementary Table 1**)
Genes (69): CALR CAPN7 CCNG2 CLCN3 CLEC2B CLPTM1 COX7B CREBL2 CTDSPL DKC1 DNMT1 DYNC1LI1 EPB41L4A ERAP2 GASK1B GCA GDF15 GNAQ GNLY HADH HSPB9 IDH3G IFNA4 ITPRID2 KIT LONP1 MAGEH1 MAST3 MATCAP2 MATR3 MLH1 MMP28 MRPL48 MRPS30 MSMB NAA15 NEK2 NF1 NR3C1 NRIP1 OVOL2 PASK PDZK1 PGR PIM2 PPA2 PPT1 PRRC1 RPA3 SAP30 SEC61B SLC31A2 SLC49A4 SLCO4A1 SMAGP SPAG4 SPATS2L SPTBN2 SREBF1 TAF12 TBC1D16 TCFL5 TNFRSF12A TP53I13 TPH1 TPRKB VEZF1 VILL WWP2

Column: NIHMS636733-supplement-1.xlsx-Supplementary_Table_7-Unnamed_173
Caption: We searched publically available databases, published reports, and our unpublished sequencing data (**Supplementary Table 1**)
Genes (69): CAPNS1 CAPRIN1 CCNT2 CLCN6 CLPB CLPTM1L CREB3L2 CRTC2 CTNNB1 DLG5 DLGAP5 DNTTIP2 EEA1 ERCC1 ESRRG FAM20C GLB1 GLCCI1 GOT2 HADHA ICA1L IFI16 KGD4 KL KMT2A LPIN1 MAP4K1 MATN2 MBD4 MOGS MRPL41 MRPS12 MTMR8 NAA25 NFKBIA NFYB NTF3 NUPR1 P2RX4 PCLO PGR PIK3R1 PKD2 PPM1F PRDX4 PSMD11 RACK1 RPA4 SEC23IP SEC62 SHTN1 SMARCA2 SMC4 SOCS2 SPINK4 SPRY2 SPTLC2 SSTR2 STXBP3 TBC1D30 TCEAL1 TCL1A TOR3A TPD52L1 TRIM31 TSPAN4 VNN2 WFDC12 XRCC6

Column: NIHMS636733-supplement-1.xlsx-Supplementary_Table_7-Unnamed_174
Caption: We searched publically available databases, published reports, and our unpublished sequencing data (**Supplementary Table 1**)
Genes (69): CAPRIN1 CAPZA1 CCR2 CLINT1 CLTB CNBP CRELD1 CSGALNACT2 CTNNBIP1 DMTF1 DNAJB9 DPH2 EEF1E1 ERGIC1 ETHE1 FOCAD GLCE GLTP GNE GPD2 HADHB ID2 IFRD1 IKBKE JADE2 KLF5 LPIN2 MAPK10 MCHR1 MECP2 MLLT1 MRTO4 MSH2 MSTO1 MTHFR MYF6 NCAM1 NID2 NIP7 NUP153 NXN PAFAH1B1 PCTP PIKFYVE PKMYT1 PPP1CA PRKCA PSME4 RRM1 SEL1L SETD2 SMC1A SNRPD1 SPRR3 SRM SRPX ST13 STX4 SYCP2 TCF12 TENT5A TFPI2 TGFB3 TPD52L3 TRIP13 TSPAN4 TSPYL4 WDR45 XYLB

Column: NIHMS636733-supplement-1.xlsx-Supplementary_Table_7-Unnamed_175
Caption: We searched publically available databases, published reports, and our unpublished sequencing data (**Supplementary Table 1**)
Genes (69): CAPZA2 CARM1 CCT4 CLN3 CNKSR1 COIL CSNK1A1 CUEDC2 DMXL2 DNAJC1 DPM1 EFTUD2 ESM1 EVL GAREM1 GLUL GMFB GNPAT GPX4 HAX1 IDS IL11 INHBA KLHL13 KYNU MAOA MAP3K20 MCF2 MED14 MLANA MLLT10 MSH2 MTHFD2 MTOR MXD3 MYH2 NCAPG NLK NMU NUPR1 OAS1 PBX1 PEG10 PIP4K2A PKIB PKN1 PPP3CA PRKDC PTGER4 RRM2 SERPINA5 SFMBT1 SNAP23 SNX10 ST3GAL4 STC2 STEAP1 STS SYNPO TAF2 TCN1 THNSL2 TIMM17A TPRN TSN TSPYL4 TULP3 XYLT1 YBX3

Column: NIHMS636733-supplement-1.xlsx-Supplementary_Table_7-Unnamed_176
Caption: We searched publically available databases, published reports, and our unpublished sequencing data (**Supplementary Table 1**)
Genes (69): CAPZB CASK CCT8 CLNS1A CNTN2 COL4A2 CSRNP2 CTRL CUL5 DNA2 DNAJC10 DTYMK EIF2S1 EXOC3 EXOSC8 FASTKD4 GMDS GOLGA3 GOLGA4 GRB10 HCCS IFRD1 IL18BP INPP5J KLHL24 LAMA4 MAOB MED21 MGAT4A MLLT11 MTF2 MTNR1A MTSS2 MXRA8 MYBL2 MYOC NDUFS6 NME6 NPFFR2 PAEP PAFAH1B1 PCGF6 PELI1 PITX1 PLAC1 PLAUR PRPS2 PSMB8 PTGS2 RIPOR1 RRM2B SERPINA6 SIKE1 SNX19 SPAST ST6GALNAC2 STK4 SULT2B1 SYNE2 TAP1 TFAP2A THUMPD1 TM9SF1 TRAF3 TTK TULP3 TYMP YPEL5 ZC3HC1

Column: NIHMS636733-supplement-1.xlsx-Supplementary_Table_7-Unnamed_177
Caption: We searched publically available databases, published reports, and our unpublished sequencing data (**Supplementary Table 1**)
Genes (67): CASP10 CASP2 CD19 CLP1 CNTNAP1 COPS7B CSTA CTSG CUTC DNAJB1 DPYSL2 DUSP11 EIF2S3 EZH1 EZH2 GMPR2 GOLGA7 GOLGA8A HADH HCLS1 IFT80 IL1RN ISCA1 KRAS LAP3 MAFF MAPRE3 MED4 MLLT3 MTHFD2 MTSS2 MYH7 MYL10 NAA50 NACC1 NDUFS7 NRIP1 NTN4 PAGE1 PCGF3 PDCD4 PHF10 PKIB PLD3 PLIN5 PRPSAP2 PSMB9 PTX3 RIPOR3 RUVBL2 SGK1 SLC15A2 SPTLC1 SRP54 STRN4 STX4 SUSD3 TBC1D2 TCF12 TFF1 TFPT TJP3 TM9SF2 TTLL1 TXN TYW1 ZBTB16

Column: NIHMS636733-supplement-1.xlsx-Supplementary_Table_7-Unnamed_178
Caption: We searched publically available databases, published reports, and our unpublished sequencing data (**Supplementary Table 1**)
Genes (65): AFDN CASP3 CD1A CLUL1 COL11A2 COQ3 CUTC CWC15 DIPK1A DNAJB4 DUSP10 DUSP7 EIF3I F11 FADS1 GMPS GOLPH3 GOSR1 HADHA HK1 IGFN1 IL36A ITPK1 KRABD1 LBR MED7 MGST2 MIA2 MKRN3 MUC5AC MYBL2 MYL9 MYO9B NASP NAV3 NET1 NSMAF NUDT5 PALM2AKAP2 PDCD10 PDK1 PHTF2 PLEKHH1 PLP2 PMAIP1 PRRC2C PSME1 RAB11FIP1 SHC3 SLC16A1 SRP9 SS18 SVIL TBC1D2B TBC1D8 TCN1 TFF3 TIMM44 TMBIM6 TMEM168 UBE2R2 UBE2V2 UPB1 UTP20 ZBTB20

Column: NIHMS636733-supplement-1.xlsx-Supplementary_Table_7-Unnamed_179
Caption: We searched publically available databases, published reports, and our unpublished sequencing data (**Supplementary Table 1**)
Genes (67): CASP6 CASP7 CD1C CMAS COL4A2 CORO7 CTBS CWC25 CWF19L1 DNAJB6 DUSP4 DUT EIF3K F2RL1 FAF2 GNAI1 GORASP1 GOT1 HADHB HLCS ITPR2 KYNU LGALS3BP MALL METTL5 MIGA1 MLLT6 MLXIPL MME MX1 MYC MYOM1 MYPOP NCAM1 NCAPG2 NEURL1B NUF2 NUP58 PAQR6 PDE4B PDLIM5 PID1 PMM2 PNP PNPLA3 PSMA2 PSPH RAB5C SLC1A4 SLC25A13 SMC1A SRPK2 STAP1 SYBU TBC1D8 TDRD7 TFPI TFPI2 TGFB1I1 TM6SF1 TMED10 TMEM45A UBR5 VAMP5 VCAN VSIG2 ZNF117

Column: NIHMS636733-supplement-1.xlsx-Supplementary_Table_7-Unnamed_180
Caption: We searched publically available databases, published reports, and our unpublished sequencing data (**Supplementary Table 1**)
Genes (68): CASP8 CAST CD1D CNDP2 COL8A2 COX11 CTH CWF19L1 CWF19L2 DNAJB9 DUSP5 E2F5 EIF4E2 FABP4 FAH FAM76B GNAS GPR157 GRSF1 HAX1 HMGCL IGK IRF4 JMJD6 LACTB2 LIF MARCKSL1 MFSD6 MMD MN1 MSMO1 MX2 MYOM2 NAP1L1 NCEH1 NCKAP5L NDOR1 NFATC2 NUP50 ODF2 PCOLCE PDGFRA PEX11A PIK3CD PODXL POLD3 POLR1D PSMB6 PYCARD RASSF4 SLC20A2 SLC30A4 SMC1B SRSF1 SYNDIG1 SYNE1 TEAD1 TFPI TGFB2 TGFBI TIMP4 TMEM135 TNC UCK2 VANGL2 VPS33B WIF1 ZNF124

Column: NIHMS636733-supplement-1.xlsx-Supplementary_Table_7-Unnamed_181
Caption: We searched publically available databases, published reports, and our unpublished sequencing data (**Supplementary Table 1**)
Genes (68): CASP8AP2 CBFA2T3 CD22 CNOT4 COMMD1 COX16 CTSS CYB561 CYP2E1 DNAJC3 DUSP6 EED EIF4H FADD GNB1 GPR160 GSK3A HCCS HMGCS2 IGSF3 IVL KCNN1 LARP6 LRATD1 MAST4 MKKS MMP1 MNX1 MT2A MXD3 NAALADL1 NASP NCOA6 NELL2 NEU4 NID2 NUP93 OSBPL1A PDGFRL PFKL PGRMC2 PIP4K2C POLR1B POSTN PRLR PSMB7 QPRT RCC1 RFLNB SLC25A3 SLC6A8 SMC2 SRSF4 SYPL1 SYTL4 TES TFPI2 TGIF2 TIMP2 TLR2 TMED2 TNFRSF9 TRAF3IP2 UGCG VAT1 WEE1 ZC3H12C ZNF14

Column: NIHMS636733-supplement-1.xlsx-Supplementary_Table_7-Unnamed_182
Caption: We searched publically available databases, published reports, and our unpublished sequencing data (**Supplementary Table 1**)
Genes (67): ATOSB CAST CBFB CD247 CNPY2 COMMD6 CTTN CYB5A CYTL1 DNAJC6 DYNLT3 EEF1B2 ELL EMC8 FAF1 FAM114A1 FAS GNG11 GRAMD2B GSK3B HK1 HPS1 IKBKB KALRN LGALS4 MBOAT2 MMP10 MRTFB MSH2 MTHFD1 MXRA8 NCAPD2 NCR3 NDUFA9 NEURL4 NGF NME1 OIP5 OSBPL3 PDLIM1 PGGT1B PHC2 PKNOX1 POP1 PPIC PRSS23 PSMD10 RAG1 RGS1 SLC25A5 SLC7A1 SMC3 ST8SIA4 TACC1 TBKBP1 TFPI2 THADA TM4SF1 TMPO TMPRSS4 TNXB TRIB3 USP14 VILL ZC3HC1 ZDHHC6 ZNF180

Column: NIHMS636733-supplement-1.xlsx-Supplementary_Table_7-Unnamed_183
Caption: We searched publically available databases, published reports, and our unpublished sequencing data (**Supplementary Table 1**)
Genes (68): CBFB CBX3 CD300C CNTN2 COPB2 COX5A CUL4B CYB5D1 DALRD3 DONSON DZIP3 EEF1E1 ELOVL1 FAM120C FBXO6 GOLGA4 GRAMD4 GTF2F2 HMGCL HSD3B1 IL13RA1 KCNJ10 KIDINS220 LIFR MED6 MLH1 MMP11 MSH6 MTHFS MYL9 NCAPH NEDD9 NEIL1 NFKBIL1 NHERF1 NIBAN1 NMUR1 NOP2 ORC6 PAFAH1B3 PHF3 PI4KA PIK3CD PLAU PPARGC1B PPP1CB PSMD2 PSMG1 RASGRP2 RGS2 SLC33A1 SMC4 STAT6 TBC1D1 TFF2 TLE2 TM4SF1 TMEM135 TNFAIP8 TOP2A TOP2B TRA2A TRPM6 USP3 WFDC12 ZEB1 ZNF112 ZSCAN26

Column: NIHMS636733-supplement-1.xlsx-Supplementary_Table_7-Unnamed_184
Caption: We searched publically available databases, published reports, and our unpublished sequencing data (**Supplementary Table 1**)
Genes (69): CBX1 CBX5 CD36 COL4A1 COQ4 COX7B CYBB DACH1 DCAF16 DR1 E2F7 EIF2S1 ENO2 FAM13A FANCG FCHSD2 GORASP1 GRB10 GTF3C2 HMGCS2 HSD3B2 IL21 KCNJ4 LATS1 LIMS1 LOXL1 MEGF9 MMP17 MMUT MOB4 MSI2 MYOM2 NCBP2 NEK2 NEUROD1 NOL8 NPHP1 NPHS1 OSMR PANK3 PHTF2 PIK3IP1 PKN1 PLAUR PPIF PPP4C PSMD8 PTGR1 RCN2 RHAG SMAD4 SMG1 SMUG1 STK24 TCEA1 TGIF2 TMEM158 TMPRSS3 TMSB15B TNFRSF11B TRAM1 TRAPPC10 TRIM14 TSC22D3 UTP18 ZBTB21 ZFYVE21 ZNF268 ZNF771

Column: NIHMS636733-supplement-1.xlsx-Supplementary_Table_7-Unnamed_185
Caption: We searched publically available databases, published reports, and our unpublished sequencing data (**Supplementary Table 1**)
Genes (66): ADGRL2 CBX3 CD37 COL4A2 CORO1A CREB3L2 CYLD DBR1 DCUN1D5 DSCC1 EDEM1 EIF2S2 ENTPD7 FAM174B FANCI FECH GPD1L GSN H1-0 HPS1 HSPA1A IL4R KCNK10 KYAT1 LCN2 LIN28B MEIS1 MMP9 MOCS2 MUC1 MYLK NAALADL1 NETO2 NINJ1 NOTUM NPLOC4 NPPB NUCLEOLIN PBK PCBD1 PIKFYVE PLAAT3 PLEKHF2 PPP4R1 PPRC1 PTGES3 PTPRG RHOBTB3 RNASE6 SMPD1 SNRK SPO11 STK38 TGM2 TIMELESS TMEM160 TNFAIP8 TNFRSF21 TRPS1 TSG101 TSNAXIP1 TSPYL1 TTC39A WDR12 ZNF746 ZSCAN26

Column: NIHMS636733-supplement-1.xlsx-Supplementary_Table_7-Unnamed_186
Caption: We searched publically available databases, published reports, and our unpublished sequencing data (**Supplementary Table 1**)
Genes (66): CCDC6 CD38 COPS2 CORO2A CRELD1 CYP2R1 DCAF13 DDI2 DSP EEF1A1 EIF3H EMC2 EPC1 FANCG FANCL FERMT2 GPR153 GTF3C1 H2AZ2 HACD2 HSPA1L HSPA9 IL5 KHSRP KYAT3 LDHA LSM5 MEIS2 MOBP MORF4L1 MUTYH MYO1E NCR3 NDC80 NEU1 NLGN4Y NPM3 NR1H4 NUDT5 PCYOX1 PDCD2 PITPNB PLAC8 PMPCA PNP PRKAG2 PRKD2 PYCARD RHOQ RNF138 SMPDL3A SOCS2 SSRP1 STX16 TH TMEM106C TNFRSF21 TNS3 TP53I3 TSC22D3 TSNAX TUFT1 UBA3 WDR45B ZNF213 ZNF277

Column: NIHMS636733-supplement-1.xlsx-Supplementary_Table_7-Unnamed_187
Caption: We searched publically available databases, published reports, and our unpublished sequencing data (**Supplementary Table 1**)
Genes (64): CCNG1 CD3G COPS3 COX8A CYTH2 DCAF4 DDOST DTL EFCAB11 EIF3M EPM2A FARP1 FBL FFAR2 GPR161 HCAR3 HES1 HSPA9 HSPD1 IL7 LDHB LMO7 LY6E MET MRFAP1L1 MSMB MYC NDUFA11 NDUFV2 NEU3 NOS1 NQO2 NRCAM NSUN4 NTAQ1 OCIAD2 PDGFA PDLIM7 PKP4 PLCB4 PLPP2 PNPLA4 PRMT5 PRR5 PUF60 RAB11FIP3 RNASE1 RPH3AL SON SUMO1 TADA3 THOC5 TMEM147 TNNT1 TP53I11 TRPC1 TSPAN3 TUBB TUBB2A UBE2L6 UCHL1 YBX3 ZNF34 ZNF385A

Column: NIHMS636733-supplement-1.xlsx-Supplementary_Table_7-Unnamed_188
Caption: We searched publically available databases, published reports, and our unpublished sequencing data (**Supplementary Table 1**)
Genes (63): CCL23 CCNH CD40 CORO1C CPSF7 CTRL DAPP1 DCAF8 DDX10 DUSP4 EFHC1 EIF4A3 ERCC6 FCGRT FGD6 GPR37 H4C3 HSPD1 HSPE1 INPP4B LMBRD1 LYPLA1 MGAT4A MRPS14 MTMR8 MYCL NDUFA9 NEMP1 NFIB NINJ1 NOX5 NRL NTRK2 OGFOD1 PDHX PEX13 PLK2 PLK4 POLG2 PPP2R3A PROCR PTGES PYCR1 RAB31 ROM1 RPL36AL SNRPN SOS1 SUPT16H TAF4 TIAM1 TRIM29 TSPAN12 TSPAN5 TTC39A TUBB3 UGCG URB1 USP18 VPS37A XPO1 ZNF394 ZNF771

Column: NIHMS636733-supplement-1.xlsx-Supplementary_Table_7-Unnamed_189
Caption: We searched publically available databases, published reports, and our unpublished sequencing data (**Supplementary Table 1**)
Genes (65): CCL3 CCNI CD47 COX15 CPT2 CTSG DAZAP1 DCBLD2 DDX21 DYNLL1 EHBP1L1 EIF4E ERLIN1 FBXO11 FDPS FGF13 GSTM1 HEBP2 HNRNPA0 HSPE1 HTATSF1 IQCF5 KIR2DL2 LONP1 MAD2L1 MIB1 MRS2 MYCN MYF6 NDUFAB1 NFIC NKX6-1 NSUN6 NTM NUCB2 NUP214 PALLD PGAM5 PKP4 PLOD2 PMAIP1 PPAT PPP3CC PSMD2 PTH1R QKI RBBP8 RPL23 RPL8 SRP54 SRSF10 TAOK3 TDG TIPARP TNFRSF17 TTC9 TUBB2A TUBG2 TXNDC9 UGDH ULBP1 UTP14A VWA5A ZNF443 ZWILCH

Column: NIHMS636733-supplement-1.xlsx-Supplementary_Table_7-Unnamed_190
Caption: We searched publically available databases, published reports, and our unpublished sequencing data (**Supplementary Table 1**)
Genes (63): CCNA2 CCT2 CD48 CRADD CUTC DBN1 DCTPP1 DDX50 DZIP3 EHD1 EIF4H EMC8 ERO1A FBXO21 FGB FIBCD1 GSTM2 HIGD1A HNRNPD HTATSF1 HTRA2 IQGAP2 KIR2DS3 LPGAT1 MAEA MTO1 MYH11 NAP1L2 NDUFB10 NFKBIA NOS1 NTF3 NTRK1 NUP62 NUPR1 PBK PHF19 PLEKHA1 PLXND1 PMP22 PPFIA1 PROS1 PTPRC PTRH2 QSOX1 RBM24 RPL27A RPN1 SRPX SSR1 TBCC TDP1 TJP3 TOX TUBB2A UBE2D3 UBE2W UGT8 USH1C VAV3 WASF1 WIPF1 ZNF544

Column: NIHMS636733-supplement-1.xlsx-Supplementary_Table_7-Unnamed_191
Caption: We searched publically available databases, published reports, and our unpublished sequencing data (**Supplementary Table 1**)
Genes (62): AP5M1 CCN5 CCNB1 CCT3 CD52 COX7A2L CRAT CWC25 DCAF15 DCUN1D5 E2F1 EIF1 EIF5AL1 ETF1 EXO5 FBXO45 FH GSTM3 HIP1R HNRNPR IDH2 ITGAM ITPRID2 KIR3DL3 KRABD4 LPIN1 MAGEA1 MKLN1 MYH9 NAV3 NDUFB7 NNMT NOX3 NXT2 NYNRIN OGDHL PABPN1 PEA15 PHLDB2 PLEKHA2 PMAIP1 PNN PPFIBP1 PRP4K PYGB QSOX2 RAB1A RBM33 RPLP2 RPP25 SLC38A12 ST7 TBPL1 TEP1 TYW2 ULBP2 UPK2 VAMP3 VARS1 VCAN WASF3 WNT6

Column: NIHMS636733-supplement-1.xlsx-Supplementary_Table_7-Unnamed_192
Caption: We searched publically available databases, published reports, and our unpublished sequencing data (**Supplementary Table 1**)
Genes (62): AFDN AGO4 CCN5 CCNB2 CCT6A CD53 COX7C CREBBP CWF19L1 DCAF5 DCXR DFFB E2F5 EIF5B ETFA FEN1 FKBP1A GET1 GSTP1 HNRNPDL HOXA10 IDH3A JSRP1 KLHDC8A LRBA MAGEA12 NAB1 NACA NDUFB8 NME5 NPC1L1 NRG1 OLFML2A OR2B6 OR4F16 PBX2 PELP1 PINK1 PMAIP1 PNKD PNO1 PPIL2 PRSS3 QSOX1 RAB11FIP3 RAB32 RERG RPS11 RRBP1 SSR1 STARD3 TCAP TERF1 TMEM51 TSFM UPK1A UPP1 VEGFA VEGFC ZBTB10 ZFHX3 ZNF682

Column: NIHMS636733-supplement-1.xlsx-Supplementary_Table_7-Unnamed_193
Caption: We searched publically available databases, published reports, and our unpublished sequencing data (**Supplementary Table 1**)
Genes (61): CCNC CCT8 CD72 CPSF1 CREG1 CYB561 DDB2 DDI2 DGAT2 E2F8 EIF5 ELAC2 EXO1 FERMT1 FLII GTPBP8 HOXA9 HSPA2 IDH3B JUN KLHL22 LRP5 MMAA NAP1L2 NBN NDUFS2 NMNAT2 NR0B2 ORC1 OSBP2 P2RX1 PAH PDLIM4 PGLYRP4 PLAC8 PMEPA1 PNPLA7 PODXL PPOX PTHLH RAB31 RAB4A RAPGEFL1 RHBDF2 RTP4 RUNX1 SSR4 STBD1 TERF2 TGFA TMPRSS3 TUBA1B UPK2 VGLL1 VLDLR WWP1 ZBTB10 ZMYND8 ZNF107 ZNF239 ZNF711

Column: NIHMS636733-supplement-1.xlsx-Supplementary_Table_7-Unnamed_194
Caption: We searched publically available databases, published reports, and our unpublished sequencing data (**Supplementary Table 1**)
Genes (60): CCND3 CD2AP CD79A CR2 CRIM1 CYB5A DDIT4 DDX10 DHDDS EBI3 EME2 EPB41 FABP5 FEZ1 FLRT1 GYG2 HPS5 IDH3G IMMT JUNB KMO MAGEA6 MMP1 NBR1 NCKIPSD NEK2 NOL4 NR1I3 OSBP OSGIN1 PAPSS2 PAQR6 PGM2L1 PHF21A PLCB4 PNISR POGZ POLR2M PPP1R9B PTK6 RAC1 RALB RARA RHOBTB1 RWDD2B SEC23IP STIL TAF1 TERT TGFB1 TPD52L1 TUBA1C UPK3B VPS33B VTCN1 ZHX2 ZNF140 ZNF512B ZNF654 ZXDC
